Paper: PMC9739227
Source: Rummagene, which extracts columns of genes from supplementary tables. Genes are given as human symbols even where the study used another organism, and not in the table's order.

Column: ijerph-19-16198.nxml--Unnamed_0
Caption: this collaborative process, including the choice of domains and their definitions, are shown in **Table 1**  Definition of the domains and the adaptation to the gerontological contextD1D2D3D4D5D6D7 *D8D9D10D11
Genes (6): UBA7 ACKR2 DIO2 MAB21L3 CENPX DIO3
